Gene lists read by software from the paper's tables and supplementary files (Rummagene). Names were converted to human gene symbols, whatever the organism studied; row order is not kept.

Genes (1663): AADAT, AARS2, AASS, ABAT, ABCA9, ABCB10, ABCB6, ABCB7, ABCB8, ABCC12, ABCD1, ABCD2, ABCD3, ABCF1, ABCF2, ABHD10, ABHD11, ABHD12B, ABHD14B, ACAA1, ACAA2, ACACA, ACACB, ACAD10, ACAD11, ACAD8, ACAD9, ACADL, ACADM, ACADS, ACADSB, ACADVL, ACAT1, ACAT2, ACLY, ACO1, ACO2, ACOT12, ACOT13, ACOT2, ACOT8, ACOT9, ACOX1, ACOX3, ACP2, ACP6, ACSF2, ACSF3, ACSL1, ACSL4, ACSL5, ACSM1, ACSM3, ACSM4, ACSM5, ACSS1, ACSS3, ACTA1, ACYP2, ADAT2, ADCK1, ADCK2, ADCK5, ADHFE1, ADO, ADSL, AFF4, AFG1L, AFG3L2, AGFG2, AGK, AGMAT, AGPAT5, AGPS, AGR2, AGRN, AGXT, AGXT2, AHCYL1, AICDA, AIFM1, AIFM2, AIFM3, AK2, AK3, AK4, AKAP1, AKAP10, AKR1A1, AKR1B1, AKR1D1, AKR7A2, ALAS1, ALAS2, ALDH18A1, ALDH1A2, ALDH1A3, ALDH1B1, ALDH1L1, ALDH1L2, ALDH2, ALDH3A1, ALDH3A2, ALDH3B2, ALDH4A1, ALDH5A1, ALDH6A1, ALDH7A1, ALDH9A1, ALDOA, ALG3, ALKBH1, ALKBH7, AMACR, AMPD1, AMT, ANGEL2, ANKDD1B, ANKRD2, ANKRD26, ANKRD53, ANPEP, ANTKMT, ANXA1, ANXA10, ANXA5, ANXA6, AP1S1, AP2M1, APEX2, APOA1, APOBEC3H, APOE, APOLD1, APOOL, ARG2, ARHGAP1, ARHGDIA, ARL16, ARL6IP5, ARMC1, ARMC10, AS3MT, ASAH1, ASAH2, ASIC4, ASPM, ASPNAT, ASS1, ATAD1, ATAD3A, ATAD3B, ATIC, ATM, ATP10D, ATP13A1, ATP1A1, ATP1B4, ATP2A1, ATP2A2, ATP2A3, ATP2B2, ATP5F1A, ATP5F1B, ATP5F1C, ATP5F1D, ATP5F1E, ATP5IF1, ATP5MC1, ATP5MC2, ATP5MC3, ATP5ME, ATP5MF, ATP5MG, ATP5MJ, ATP5MK, ATP5PB, ATP5PD, ATP5PF, ATP5PO, ATP6V0A1, ATP6V0C, ATP6V1D, ATP6V1E1, ATP6V1F, ATP6V1H, ATPAF1, ATPAF2, AUH, AURKAIP1, BAD, BAK1, BAX, BBOX1, BCAN, BCAT1, BCAT2, BCKDHA, BCKDHB, BCKDK, BCL2, BCL2L1, BCL2L11, BCL2L13, BCLAF3, BCS1L, BDH1, BECN1, BEST3, BFSP2, BID, BLOC1S1, BLOC1S2, BLOC1S6, BLTP1, BLVRB, BLZF1, BNIP3L, BOLA1, BPHL, BTBD16, BTD, BZW1, C10orf67, C11orf91, C12orf43, C14orf119, C15orf61, C15orf62, C1QBP, C1orf115, C2, C20orf141, C3orf49, C5orf47, C6orf47, C8orf82, CA2, CA3, CA5A, CA5B, CALR, CALU, CARD19, CARS2, CASP2, CASP8, CATSPER3, CATSPERD, CBLC, CBR4, CCDC136, CCDC51, CCDC70, CCDC90B, CCNH, CCNP, CCT2, CCT7, CD28, CD59, CD8B, CDH13, CDK5RAP3, CDK7, CENATAC, CEP350, CERK, CFAP141, CFL1, CHAC1, CHAT, CHCHD1, CHCHD10, CHCHD2, CHCHD3, CHCHD4, CHCHD5, CHCHD6, CHCHD7, CHDH, CHKB, CHMP6, CHRNA10, CHST14, CIDEC, CIMAP2, CIMIP5, CISD1, CKB, CKMT1A, CKMT1B, CKMT2, CLIC4, CLPB, CLPP, CLPX, CLTC, CLYBL, CMC1, CMPK2, CNP, COA1, COA6, COA8, COASY, COG6, COL6A2, COMT, COMTD1, COQ10A, COQ10B, COQ2, COQ3, COQ4, COQ5, COQ6, COQ7, COQ8A, COQ8B, COQ9, COX10, COX11, COX14, COX15, COX16, COX17, COX18, COX20, COX4I1, COX4I2, COX5A, COX5B, COX6A1, COX6A2, COX6B1, COX6B2, COX6C, COX7A1, COX7A2, COX7A2L, COX7B, COX7B2, COX7C, COX8A, COX8C, COXFA4, COXFA4L3, CPOX, CPS1, CPT1A, CPT1B, CPT1C, CPT2, CRABP1, CRAT, CREG1, CRLS1, CROT, CRY1, CRYAA, CRYAB, CS, CSKMT, CT55, CTH, CTNNB1, CTPS2, CTSA, CTSB, CTSD, CTSZ, CTU1, CTU2, CXorf58, CYB5B, CYB5R1, CYB5R2, CYC1, CYCS, CYP11A1, CYP11B1, CYP11B2, CYP24A1, CYP27A1, CYP27B1, CYP51A1, DACT2, DAD1, DAND5, DAP3, DARS2, DBI, DBT, DCAF5, DCAKD, DCDC2, DCDC2B, DCLK1, DCN, DCP1A, DCXR, DDAH1, DDX1, DDX28, DDX6, DECR1, DECR2, DEFB112, DEFB125, DELE1, DENND2D, DEPP1, DES, DFFB, DGAT1, DGLUCY, DGUOK, DHODH, DHRS1, DHRS11, DHRS13, DHRS4, DHRS7B, DHRSX, DHTKD1, DHX29, DHX30, DIABLO, DIRAS3, DLAT, DLD, DLST, DLX3, DMAC2, DMAC2L, DMGDH, DNAAF9, DNAJA3, DNAJC11, DNAJC15, DNAJC19, DNAJC27, DNAJC28, DNAJC3, DNAJC30, DNAJC4, DNLZ, DNM1L, DNM2, DNM3, DOCK8, DPCD, DPM1, DPY19L1, DPYD, DRG2, DST, DSTN, DTD1, DUS2, DUSP26, DUT, DYNC1H1, EARS2, ECH1, ECHDC3, ECHS1, ECI1, ECI2, ECPAS, ECSIT, EEF1A1, EEF1A2, EEF1D, EEFSEC, EFHD1, EHHADH, ELAC2, ELK3, ELN, EMC2, EME2, EMID1, EMX1, ENDOG, ENO3, ENOSF1, EPS8L2, ERAL1, ERCC4, ERCC8, ERICH1, ERICH4, ERP29, ERP44, ETFA, ETFB, ETFDH, ETFRF1, ETHE1, EVI5L, EXOG, EXOSC10, EZR, F2R, FABP1, FABP4, FADS2, FAH, FAHD1, FAHD2A, FAM110B, FAM131A, FAM162A, FARS2, FASN, FASTK, FASTKD1, FASTKD2, FASTKD3, FASTKD4, FBH1, FBXL6, FBXO31, FBXO47, FDFT1, FDPS, FDX1, FDXR, FECH, FEN1, FETUB, FGG, FGL1, FH, FHIT, FHL2, FIS1, FITM2, FKBP1A, FKBP3, FKBP8, FLAD1, FMC1, FOXRED1, FPGS, FSIP2, FTH1, FTMT, FUNDC2, FXN, GADD45GIP1, GAL3ST3, GALC, GAPDH, GATB, GATD3, GATM, GCAT, GCDH, GCSH, GDA, GDF1, GDI2, GFAP, GFER, GFM1, GFM2, GGACT, GGPS1, GHITM, GJC3, GK, GK2, GK3, GLDC, GLO1, GLOD4, GLP2R, GLRX, GLRX2, GLRX5, GLS, GLS2, GLUD1, GLUL, GLYAT, GLYCTK, GMPPB, GNAO1, GNG12, GNG5, GOT1, GOT2, GPAM, GPAT2, GPD1, GPD1L, GPD2, GPI, GPR137, GPRC5C, GPS1, GPS2, GPT2, GPX1, GPX4, GRPEL1, GRPEL2, GRSF1, GSC2, GSDMC, GSR, GSTK1, GSTM2, GSTM4, GSTP1, GTPBP10, GTPBP3, GTPBP8, GUF1, GUK1, H2AC1, H2AC16, H2AC17, H2AZ1, HAAO, HADH, HADHA, HADHB, HAGH, HAO1, HAO2, HARS2, HAX1, HCCS, HDAC5, HDDC2, HDHD3, HDHD5, HEATR1, HEBP1, HEMK1, HFM1, HGSNAT, HIBADH, HIBCH, HIF3A, HIGD1A, HIGD2A, HINT2, HINT3, HK1, HK2, HK3, HMGCL, HMGCS2, HMGN4, HNRNPA1, HNRNPA2B1, HOGA1, HOXD8, HPDL, HPS6, HPX, HS6ST1, HSCB, HSD17B10, HSD17B12, HSD17B4, HSD17B8, HSD3B1, HSDL1, HSDL2, HSP90AA1, HSPA14, HSPA8, HSPA9, HSPB7, HSPD1, HSPE1, HTRA2, IAH1, IARS2, IBA57, ICOSLG, IDE, IDH1, IDH2, IDH3A, IDH3B, IDH3G, IDI1, IFT74, IHH, IL38, IL4I1, IMMP1L, IMMP2L, IMMT, IMPA1, INSIG1, IQCE, IQCF6, IQCK, IREB2, ISCA1, ISCA2, ISCU, ISOC1, ISOC2, IVD, JMJD8, JUP, KARS1, KCNJ1, KCNJ14, KGD4, KIAA0930, KIAA1191, KIF1B, KIF25, KLHDC9, KRT1, KRT10, KRT13, KRT18, KRT19, KRT2, KRT20, KRT25, KRT26, KRT35, KRT5, KRT71, KRT73, KRT74, KRT76, KRT77, KRT78, KRT84, KRTAP11-1, KRTAP15-1, KRTAP4-11, KRTAP4-8, KYAT1, KYNU, L2HGDH, LACTB, LACTB2, LALBA, LAMTOR5, LAP3, LARS2, LBX2, LCMT2, LCP1, LDHA, LDHAL6B, LDHB, LDHD, LETM1, LETM2, LETMD1, LGALS1, LGALS3, LIAS, LIPT1, LMNB1, LONP1, LONP2, LRCH4, LRPPRC, LRRK1, LRWD1, LSM1, LYRM1, LYRM2, LYRM4, LYRM7, M1AP, MAK16, MAMSTR, MAN2B2, MAOA, MAOB, MAP4, MARS2, MAT2B, MAVS, MB, MBP, MBTPS2, MC4R, MCAT, MCCC1, MCCC2, MCCD1, MCEE, MCU, MCUR1, MDH1, MDH2, MDN1, ME1, ME2, ME3, MECR, METAP1D, METTL15, METTL17, METTL9, MFN1, MFN2, MFSD6L, MGLL, MGME1, MICOS10, MICOS13, MICU1, MICU2, MIEF1, MIMS1, MIPEP, MIX23, MLH1, MLH3, MLYCD, MMAA, MMAB, MMACHC, MMADHC, MMUT, MOBP, MPC1, MPC2, MPST, MPV17, MPV17L2, MR1, MRM1, MRM2, MRM3, MROH6, MROH8, MRPL1, MRPL10, MRPL11, MRPL12, MRPL13, MRPL14, MRPL15, MRPL16, MRPL17, MRPL18, MRPL19, MRPL2, MRPL20, MRPL21, MRPL22, MRPL23, MRPL24, MRPL27, MRPL28, MRPL3, MRPL30, MRPL32, MRPL33, MRPL34, MRPL35, MRPL36, MRPL37, MRPL38, MRPL39, MRPL4, MRPL40, MRPL41, MRPL42, MRPL43, MRPL44, MRPL45, MRPL46, MRPL47, MRPL48, MRPL49, MRPL50, MRPL51, MRPL52, MRPL53, MRPL54, MRPL55, MRPL57, MRPL58, MRPL9, MRPS10, MRPS11, MRPS12, MRPS14, MRPS15, MRPS16, MRPS17, MRPS18A, MRPS18B, MRPS18C, MRPS2, MRPS21, MRPS22, MRPS23, MRPS24, MRPS25, MRPS26, MRPS27, MRPS28, MRPS30, MRPS31, MRPS33, MRPS34, MRPS35, MRPS5, MRPS6, MRPS7, MRPS9, MRRF, MRS2, MS4A15, MSMP, MSRA, MSRB2, MT-ATP6, MT-ATP8, MT-CO1, MT-CO2, MT-CO3, MT-CYB, MT-ND1, MT-ND2, MT-ND3, MT-ND4, MT-ND4L, MT-ND5, MT-ND6, MTARC1, MTARC2, MTCH1, MTCH2, MTCP1, MTERF1, MTERF2, MTERF3, MTERF4, MTFMT, MTFP1, MTFR1, MTG1, MTG2, MTHFD1, MTHFD1L, MTHFD2, MTHFD2L, MTHFS, MTIF2, MTIF3, MTO1, MTPAP, MTRF1, MTRF1L, MTRFR, MTX1, MTX2, MUL1, MUTYH, MYBPC1, MYBPC3, MYH1, MYH13, MYH9, MYL1, MYL10, MYL12A, MYL12B, MYL4, MYL7, NAA30, NACAD, NAGS, NANS, NAPEPLD, NARS1, NARS2, NAXD, NAXE, NCKAP1, NCOA4, NDUFA1, NDUFA10, NDUFA11, NDUFA12, NDUFA13, NDUFA2, NDUFA3, NDUFA5, NDUFA6, NDUFA7, NDUFA8, NDUFA9, NDUFAB1, NDUFAF1, NDUFAF2, NDUFAF3, NDUFAF4, NDUFAF5, NDUFAF6, NDUFAF7, NDUFB1, NDUFB10, NDUFB11, NDUFB2, NDUFB3, NDUFB4, NDUFB5, NDUFB6, NDUFB7, NDUFB8, NDUFB9, NDUFC1, NDUFC2, NDUFS1, NDUFS2, NDUFS3, NDUFS4, NDUFS5, NDUFS6, NDUFS7, NDUFS8, NDUFV1, NDUFV2, NDUFV3, NEFH, NEU4, NEURL1, NFS1, NFU1, NFXL1, NGRN, NIF3L1, NIPSNAP1, NIPSNAP2, NIPSNAP3A, NIPSNAP3B, NIT1, NIT2, NLN, NLRX1, NME1, NME1-NME2, NME2, NME3, NME4, NME6, NMNAT3, NMRK1, NNT, NOA1, NOCT, NPW, NR1I3, NR3C1, NRDC, NRN1, NSUN3, NT5C, NT5C2, NT5C3A, NT5DC2, NT5DC3, NT5M, NTHL1, NTPCR, NUBP2, NUBPL, NUCB1, NUDT13, NUDT19, NUDT2, NUDT5, NUDT7, NUDT8, NUP98, NUSAP1, NXF1, OAT, OCIAD1, ODAD2, OGDH, OGDHL, OGG1, OMA1, OPA1, OPA3, OR5AU1, OSBPL10, OSGEPL1, OTC, OXA1L, OXCT1, OXLD1, OXNAD1, OXR1, OXSM, P2RX2, P4HA1, PABPC1, PACRG, PAK5, PAM16, PANK2, PARK7, PARL, PARP3, PARS2, PC, PCBD2, PCCA, PCCB, PCK1, PCK2, PCYOX1, PDCD6IP, PDE12, PDHA1, PDHA2, PDHB, PDHX, PDIA3, PDK1, PDK2, PDK3, PDK4, PDLIM5, PDP1, PDP2, PDPR, PDSS1, PDSS2, PEBP1, PEX11B, PEX6, PFDN5, PFKM, PGAM2, PGK1, PGK2, PGRMC1, PGRMC2, PGS1, PHB1, PHB2, PHGDH, PHOSPHO1, PHYH, PHYHIPL, PHYKPL, PIAS2, PIGP, PIGY, PIK3C3, PIK3R4, PINK1, PIPOX, PISD, PITRM1, PJVK, PKM, PLA2G10, PLA2G15, PLA2G2F, PLBD2, PLEKHB1, PLGRKT, PLN, PLP2, PLPBP, PLS3, PMAIP1, PMP2, PMPCA, PMPCB, PNKD, PNPT1, POLDIP2, POLG, POLG2, POLR1G, POLRMT, POM121L12, POMT2, PPA1, PPA2, PPDPFL, PPEF1, PPIF, PPM1K, PPM1M, PPME1, PPOX, PPP1R27, PPT1, PPTC7, PRCD, PRDX1, PRDX2, PRDX3, PRDX5, PRDX6, PRELID1, PRELID3A, PREPL, PRICKLE4, PRKCH, PRODH, PRODH2, PRPF31, PRPSAP1, PRR11, PRR13, PRSS35, PRUNE1, PRXL2A, PSAP, PSMA7, PSMD1, PSMD14, PSME1, PSTK, PTCD2, PTCD3, PTGES2, PTGR2, PTGR3, PTRH1, PTRH2, PTS, PUM1, PUM3, PUS1, PUSL1, PWP1, PXMP2, PXMP4, PYCR1, PYGL, PYGM, PYROXD2, QDPR, QRSL1, QSOX2, RAB10, RAB11A, RAB11B, RAB11FIP5, RAB1B, RAB24, RAB2A, RAB32, RAB33B, RAB35, RAB3D, RAB4B, RAB5IF, RAB7A, RAB8A, RAB8B, RAD18, RAD21L1, RAD23B, RAF1, RAI14, RALA, RAP1A, RAPGEF1, RARS1, RARS2, RASD2, RASL10B, RBFA, RBM28, RBP4, RCC1L, RCC2, RCN1, RDH13, RDH14, REEP5, REXO2, RFK, RHNO1, RHOA, RHOB, RHOT1, RHOT2, RIDA, RILP, RIPOR3, RMDN1, RMDN3, RMND1, RNASEH1, RNF44, ROMO1, RPL10A, RPL15, RPL27A, RPL3, RPL34, RPL35A, RPL37A, RPL38, RPP38, RPP40, RPS14, RPS15A, RPS24, RPUSD4, RSAD1, RSPH14, RSPH3, RSRP1, RTKN, RTN4IP1, RXYLT1, S100A1, S100Z, SAMD8, SAMM50, SAMSN1, SARDH, SARS2, SBDS, SC5D, SCCPDH, SCFD1, SCO1, SCO2, SCP2, SDHA, SDHAF1, SDHAF3, SDHAF4, SDHB, SDHC, SDHD, SDR39U1, SDSL, SEC61A1, SEC63, SECISBP2, SERAC1, SERHL2, SERPINA1, SERPINB1, SESN3, SETD9, SFXN1, SFXN2, SFXN3, SFXN4, SFXN5, SH2B3, SHMT1, SHMT2, SIAH1, SIRT3, SIRT5, SLC16A1, SLC16A5, SLC19A2, SLC22A4, SLC24A5, SLC25A1, SLC25A10, SLC25A11, SLC25A12, SLC25A13, SLC25A14, SLC25A15, SLC25A16, SLC25A18, SLC25A19, SLC25A2, SLC25A20, SLC25A21, SLC25A22, SLC25A23, SLC25A24, SLC25A25, SLC25A26, SLC25A27, SLC25A28, SLC25A29, SLC25A3, SLC25A30, SLC25A31, SLC25A32, SLC25A33, SLC25A34, SLC25A35, SLC25A36, SLC25A37, SLC25A39, SLC25A4, SLC25A40, SLC25A42, SLC25A43, SLC25A44, SLC25A46, SLC25A47, SLC25A5, SLC25A51, SLC25A6, SLC27A1, SLC30A6, SLC30A9, SLC35F5, SLC37A3, SLC37A4, SLC48A1, SLC4A1, SLC7A3, SLC8A1, SLC9B2, SLCO2A1, SLIRP, SLMAP, SMARCA5, SMC2, SMC6, SNAI3, SNAP47, SNCB, SND1, SNPH, SNRPB2, SNX19, SOD1, SOD2, SOWAHD, SPACA3, SPACDR, SPAG4, SPATA17, SPATA20, SPATA45, SPG7, SPR, SPRYD4, SPTAN1, SPTBN1, SPTBN4, SPTLC2, SQOR, SRM, SRRD, SSBP1, SSUH2, STAR, STARD7, STK16, STMN2, STOML2, STXBP1, SUCLA2, SUCLG1, SUCLG2, SUGCT, SUOX, SUPV3L1, SURF1, SURF4, SYN3, TACO1, TAGLN2, TAMM41, TAP1, TARS2, TAT, TATDN3, TBC1D15, TCAIM, TCF20, TCIRG1, TCN2, TCP1, TDRKH, TEAD1, TEFM, TERB2, TERT, TEX38, TEX47, TF, TFAM, TFB1M, TFB2M, TFRC, THAP10, THAP3, THAP9, THEM4, THEM5, THG1L, TIGAR, TIGD5, TIMM10, TIMM10B, TIMM13, TIMM17A, TIMM17B, TIMM21, TIMM22, TIMM23, TIMM29, TIMM44, TIMM50, TIMM8A, TIMM8B, TIMM9, TIMMDC1, TK2, TMEM109, TMEM11, TMEM121B, TMEM126A, TMEM126B, TMEM143, TMEM14C, TMEM160, TMEM186, TMEM207, TMEM254, TMEM270, TMEM65, TMEM68, TMEM70, TMLHE, TMPRSS13, TMPRSS5, TMTC1, TNFRSF12A, TNNC2, TNNI2, TNNT2, TNNT3, TOMM20, TOMM20L, TOMM22, TOMM34, TOMM40, TOMM40L, TOMM6, TOMM7, TOMM70, TOP1, TOP1MT, TPI1, TPP1, TRAF6, TRAP1, TRIAP1, TRIB1, TRIT1, TRMT10C, TRMT2B, TRMU, TRNT1, TSEN34, TSFM, TSHZ3, TSLIG2, TSPO, TST, TSTD1, TTC19, TTC29, TTC3, TUBA1A, TUBA1C, TUBB4B, TUFM, TUSC3, TWNK, TXK, TXN, TXN2, TXNRD1, TXNRD2, UBC, UBE2N, UBE2NL, UBE2W, UBL4B, UCP1, UCP2, UNG, UQCC1, UQCC2, UQCC4, UQCR10, UQCR11, UQCRB, UQCRC1, UQCRC2, UQCRFS1, UQCRH, UQCRHL, UQCRQ, USO1, USP12, UTP23, UXS1, VAMP1, VAMP8, VARS2, VDAC1, VDAC2, VDAC3, VEGFA, VPS18, VPS53, VWA8, WARS2, WFIKKN2, WSCD2, XPR1, XRCC5, YARS2, YKT6, YME1L1, YWHAB, YWHAE, YWHAG, YWHAZ, ZBED5, ZBED8, ZCCHC12, ZDHHC16, ZDHHC4, ZFHX3, ZNF211, ZNF276, ZNF331, ZNF395, ZNF48, ZNF503, ZNF511, ZNF551, ZNF554, ZNF567, ZNF607, ZNF689, ZNF787, ZP2, ZSCAN10
Column: 439_2016_1736_MOESM4_ESM.xlsx-Sheet1-Mitochondrial_Proteome_nuclear_and_mitochondrial
Caption: Supplementary material 4 (XLSX 157 kb)

Genes (423): AADAT, ABAT, ABCB10, ABCC12, ABCF2, ACAD10, ACAD11, ACAD8, ACAD9, ACADL, ACADM, ACADS, ACO1, ACSM1, ACSM5, ACSS1, ACSS3, ACYP2, ADCK1, ADHFE1, AFG1L, AGR2, AGXT, AGXT2, AK3, AKAP10, AKR1D1, ALDH18A1, ALDH1A2, ALDH1L1, ALDH2, ALDH3A1, ALDH4A1, ALDH5A1, ALDH7A1, ALG3, AMPD1, ANPEP, ANXA1, ANXA5, AP2M1, APOA1, APOE, ARHGAP1, ARMC1, AS3MT, ASAH1, ASAH2, ATM, ATP10D, ATP2A2, ATP2B2, ATP5PO, ATP6V1H, AUH, BAD, BAK1, BCAT1, BCKDHB, BCL2, BCL2L11, BLTP1, BTBD16, C10orf67, C12orf43, C1QBP, C2, CALU, CASP8, CATSPER3, CCNH, CCT2, CD28, CD8B, CDH13, CDK5RAP3, CEP350, CFL1, CHAC1, CHCHD7, CIMIP5, CISD1, CLIC4, CLYBL, COG6, COMT, COMTD1, COX10, COX11, COX15, COX18, COX4I1, COX7C, CPS1, CPT1A, CPT1B, CPT2, CRAT, CRYAA, CS, CTH, CTNNB1, CTSZ, CYB5B, CYB5R2, CYCS, CYP24A1, DACT2, DAD1, DBI, DCDC2, DCLK1, DCN, DCP1A, DDAH1, DDX1, DDX6, DEFB112, DHRS7B, DLD, DLST, DMAC2, DMGDH, DNAJC15, DNAJC27, DNM2, DNM3, DOCK8, DPYD, DSTN, DUT, ECHDC3, EEFSEC, EFHD1, EHHADH, ELK3, EMID1, ERCC4, ERP44, ETFA, ETFDH, EVI5L, F2R, FADS2, FAM110B, FAM162A, FARS2, FASTKD2, FBXO31, FBXO47, FDFT1, FEN1, FGG, FHIT, FTH1, FTMT, GALC, GATM, GCDH, GDA, GLRX5, GLS2, GLYAT, GOT1, GOT2, GPAM, GPD1L, GPX1, GPX4, GSC2, GSDMC, HADH, HAO1, HAO2, HCCS, HDAC5, HIF3A, HK1, HK2, HS6ST1, HSD17B12, ICOSLG, IDE, IFT74, IHH, IL38, IMMP2L, INSIG1, IREB2, IVD, KIF1B, KIF25, KRT5, KYAT1, LACTB, LCP1, LDHA, LGALS1, LGALS3, LMNB1, LRRK1, LSM1, LYRM4, MAMSTR, MAOA, MAP4, MAT2B, MBP, MC4R, MCCC1, ME2, ME3, MFN2, MGLL, MICU2, MIMS1, MIPEP, MIX23, MLH3, MMAB, MMACHC, MMADHC, MMUT, MOBP, MPC2, MROH8, MRPL10, MRPL14, MRPL23, MRPL33, MRPS22, MRPS24, MRPS30, MRPS6, MSRA, MSRB2, MTARC1, MTARC2, MTCH2, MTERF1, MTG1, MTHFD1, MTHFD1L, MTHFD2L, MTIF3, MTRFR, MTX1, MYBPC1, MYBPC3, MYH9, MYL12B, NDUFA10, NDUFA8, NDUFAF1, NDUFAF6, NDUFB6, NEURL1, NIPSNAP3A, NIPSNAP3B, NME2, NOA1, NR1I3, NSUN3, NT5C2, NT5DC3, NTHL1, NUBP2, NUBPL, NUDT19, NUDT7, NUP98, NUSAP1, ODAD2, OPA3, OSBPL10, PAK5, PARK7, PC, PCBD2, PCCA, PCCB, PDCD6IP, PDK1, PDLIM5, PGS1, PHGDH, PIGY, PIK3C3, PISD, PITRM1, PLGRKT, PLN, PMAIP1, PMPCA, PNKD, POLG, PPA2, PPIF, PPM1K, PRDX5, PRKCH, PRODH, PRSS35, PRUNE1, PRXL2A, PSAP, PSMD1, PTCD3, PUM3, PXMP4, PYGL, PYGM, PYROXD2, QSOX2, RAB10, RAB32, RAB3D, RAB4B, RAB8B, RAD23B, RAF1, RAI14, RAP1A, RBP4, RCN1, REEP5, RFK, RHOB, RHOT1, RIDA, RNF44, RPL27A, RPS14, RPUSD4, RSPH14, RSPH3, RSRP1, SAMM50, SC5D, SCO1, SDHAF3, SDHAF4, SERPINA1, SETD9, SH2B3, SLC22A4, SLC24A5, SLC25A1, SLC25A10, SLC25A12, SLC25A13, SLC25A2, SLC25A26, SLC25A28, SLC25A36, SLC25A43, SLC25A44, SLC25A46, SLC27A1, SLC4A1, SLC8A1, SLCO2A1, SLMAP, SMC2, SNPH, SNX19, SOD1, SOD2, SPRYD4, SPTBN1, SQOR, STAR, STARD7, STMN2, SUCLA2, SUCLG1, SUCLG2, SUGCT, SUPV3L1, SYN3, TAMM41, TAT, TEAD1, TERT, TEX47, TF, TFAM, TFRC, THEM4, TIGAR, TIMM10B, TIMM23, TIMMDC1, TMEM126B, TMEM160, TMTC1, TNNI2, TNNT2, TOMM20, TOMM40, TOMM7, TOP1, TRAF6, TRAP1, TRIAP1, TRIB1, TSEN34, TSHZ3, TTC29, TTC3, TUSC3, TXK, TXNRD2, UBL4B, USP12, VAMP1, VEGFA, VWA8, WSCD2, XPR1, YWHAG, YWHAZ, ZFHX3
Column: 439_2016_1736_MOESM4_ESM.xlsx-Sheet1-Genes_in_Both_Lists
Caption: Supplementary material 4 (XLSX 157 kb)

Genes (10): C2, MT-ATP6, MT-ATP8, MT-ND1, MT-ND2, MT-ND3, MT-ND4, MT-ND4L, MT-ND5, MT-ND6
Column: 439_2016_1736_MOESM4_ESM.xlsx-Sheet1-Protein_Coding_Genes_in_Mitochondrial_Genome_none_appear_in_GWAS_catalog
Caption: Supplementary material 4 (XLSX 157 kb)

Genes (1154): AADAT, AARS2, AASS, ABAT, ABCA13, ABCA9, ABCB10, ABCB6, ABCB7, ABCB8, ABCB9, ABCD1, ABCD2, ABCD3, ABCF2, ABHD10, ABHD11, ACAA1, ACAA2, ACACA, ACACB, ACAD10, ACAD11, ACAD8, ACAD9, ACADL, ACADM, ACADS, ACADSB, ACADVL, ACAT1, ACCS, ACLY, ACO1, ACO2, ACOT13, ACOT2, ACOT7, ACOT9, ACOX1, ACOX3, ACP6, ACSF2, ACSF3, ACSL1, ACSL4, ACSL6, ACSM1, ACSM2A, ACSM3, ACSM5, ACSS1, ACSS3, ACYP2, ADCK1, ADCK2, ADCK5, ADHFE1, AFG1L, AFG3L2, AGK, AGMAT, AGPAT5, AGR2, AGXT, AGXT2, AHCYL1, AIFM1, AIFM2, AIFM3, AK2, AK3, AK4, AKAP1, AKAP10, AKR1B10, AKR7A2, ALAS1, ALAS2, ALDH18A1, ALDH1B1, ALDH1L1, ALDH1L2, ALDH2, ALDH3A2, ALDH4A1, ALDH5A1, ALDH6A1, ALDH7A1, ALDH9A1, ALKBH1, ALKBH3, ALKBH7, AMACR, AMT, ANGEL2, APEX2, APOO, APOOL, ARF5, ARG2, ARL2, ARMC10, ARMS2, ASAH2, ATAD1, ATAD3A, ATAD3B, ATIC, ATP10D, ATP23, ATP5F1A, ATP5F1B, ATP5F1C, ATP5F1D, ATP5F1E, ATP5IF1, ATP5MC1, ATP5MC2, ATP5MC3, ATP5ME, ATP5MF, ATP5MF-PTCD1, ATP5MG, ATP5MJ, ATP5MK, ATP5PB, ATP5PD, ATP5PF, ATP5PO, ATPAF1, ATPAF2, ATXN2, AUH, AURKAIP1, BAD, BAK1, BAX, BCAT2, BCKDHA, BCKDHB, BCKDK, BCL2, BCL2L1, BCL2L13, BCL2L2, BCS1L, BDH1, BID, BLOC1S1, BLTP2, BNIP3, BNIP3L, BOLA1, BOLA3, BPHL, C15orf40, C15orf61, C1QBP, C2orf69, C5orf63, C6orf136, C8orf82, CA5A, CA5B, CARS2, CASP8, CAT, CBR3, CBR4, CCDC127, CCDC51, CCDC90B, CCT7, CDC25C, CEP89, CHCHD1, CHCHD10, CHCHD2, CHCHD3, CHCHD4, CHCHD5, CHCHD6, CHCHD7, CHDH, CHPT1, CISD1, CISD2, CISD3, CKMT1A, CKMT1B, CKMT2, CLIC4, CLPB, CLPP, CLPX, CLYBL, CMC1, CMC2, CMC4, CMPK2, COA1, COA3, COA4, COA5, COA6, COA7, COA8, COASY, COMT, COMTD1, COQ10A, COQ10B, COQ2, COQ3, COQ4, COQ5, COQ6, COQ7, COQ8A, COQ8B, COQ9, COX10, COX11, COX14, COX15, COX16, COX17, COX18, COX19, COX20, COX4I1, COX4I2, COX5A, COX5B, COX6A1, COX6A2, COX6B1, COX6B2, COX6C, COX7A1, COX7A2, COX7A2L, COX7B, COX7C, COX8A, COX8C, COXFA4, COXFA4L3, CPOX, CPS1, CPT1A, CPT1B, CPT1C, CPT2, CRAT, CRLS1, CROT, CRY1, CRYZ, CS, CYB5A, CYB5B, CYB5R2, CYB5R3, CYC1, CYCS, CYP11A1, CYP11B2, CYP24A1, CYP27A1, CYP27B1, D2HGDH, DAP3, DARS2, DBI, DBT, DCAKD, DCXR, DDAH1, DDX28, DECR1, DELE1, DEPP1, DGLUCY, DGUOK, DHCR24, DHODH, DHRS1, DHRS4, DHRS7B, DHRSX, DHTKD1, DHX30, DIABLO, DLAT, DLD, DLST, DMAC2, DMAC2L, DMGDH, DMPK, DNA2, DNAJA3, DNAJC11, DNAJC15, DNAJC19, DNAJC28, DNAJC30, DNAJC4, DNLZ, DNM1L, DTYMK, DUS2, DUSP26, DUT, EARS2, ECH1, ECHDC1, ECHDC2, ECHDC3, ECHS1, ECI1, ECI2, ECSIT, EEFSEC, EFHD1, EHHADH, ELAC2, EMC2, ENDOG, EPHX2, ERAL1, ETFA, ETFB, ETFDH, ETFRF1, ETHE1, EXOG, FABP1, FAHD1, FAHD2A, FAM162A, FAM185A, FARS2, FASN, FASTK, FASTKD1, FASTKD2, FASTKD3, FASTKD4, FASTKD5, FBXL4, FDPS, FDX1, FDX2, FDXR, FECH, FH, FHIT, FIS1, FKBP10, FKBP8, FLAD1, FOXRED1, FPGS, FTH1, FTMT, FUNDC1, FUNDC2, FXN, GADD45GIP1, GAPDH, GATB, GATC, GATD3, GATM, GCAT, GCDH, GCSH, GDAP1, GFER, GFM1, GFM2, GHITM, GK, GLDC, GLOD4, GLRX2, GLRX5, GLS, GLS2, GLUD1, GLYAT, GLYCTK, GNG5, GOLPH3, GOT2, GPAM, GPD2, GPI, GPT2, GPX1, GPX4, GRHPR, GRPEL1, GRPEL2, GRSF1, GSR, GSTK1, GSTO1, GSTZ1, GTPBP10, GTPBP3, GTPBP6, GUF1, GUK1, HADH, HADHA, HADHB, HAGH, HAO2, HARS2, HCCS, HDHD3, HDHD5, HEBP1, HEMK1, HIBADH, HIBCH, HIGD1A, HIGD2A, HINT1, HINT2, HINT3, HK1, HK2, HMBS, HMGCL, HMGCS2, HOGA1, HSCB, HSD17B10, HSD17B4, HSD17B8, HSDL1, HSDL2, HSPA9, HSPB7, HSPD1, HSPE1, HTATIP2, HTRA2, IARS2, IBA57, IDE, IDH1, IDH2, IDH3A, IDH3B, IDH3G, IDI1, IFI27, IMMP1L, IMMP2L, IMMT, ISCA1, ISCA2, ISCU, ISOC2, IVD, KARS1, KGD4, KIF1B, KMO, KRT5, KYAT3, L2HGDH, LACTB, LACTB2, LAMC1, LAP3, LARS2, LDHAL6B, LDHB, LDHD, LETM1, LETM2, LETMD1, LIAS, LIPT1, LIPT2, LONP1, LONP2, LRPPRC, LYPLA1, LYPLAL1, LYRM1, LYRM2, LYRM4, LYRM7, LYRM9, MACROD1, MALSU1, MAOA, MAOB, MARCHF5, MARS2, MAVS, MCAT, MCCC1, MCCC2, MCEE, MCRIP2, MCU, MCUB, MCUR1, MDH1, MDH2, ME1, ME2, ME3, MECR, METAP1D, METTL15, METTL17, METTL5, METTL8, MFF, MFN1, MFN2, MGARP, MGME1, MGST1, MGST3, MICOS10, MICOS13, MICU1, MICU2, MIEF1, MIMS1, MIMS2, MIPEP, MISO1, MIX23, MLH1, MLYCD, MMAB, MMACHC, MMADHC, MMUT, MOCS1, MPC1, MPC1L, MPC2, MPST, MPV17, MPV17L, MPV17L2, MRM1, MRM2, MRM3, MRPL1, MRPL10, MRPL11, MRPL12, MRPL13, MRPL14, MRPL15, MRPL16, MRPL17, MRPL18, MRPL19, MRPL2, MRPL20, MRPL21, MRPL22, MRPL23, MRPL24, MRPL27, MRPL28, MRPL3, MRPL30, MRPL32, MRPL33, MRPL34, MRPL35, MRPL36, MRPL37, MRPL38, MRPL39, MRPL4, MRPL40, MRPL41, MRPL42, MRPL43, MRPL44, MRPL45, MRPL46, MRPL47, MRPL48, MRPL49, MRPL50, MRPL51, MRPL52, MRPL53, MRPL54, MRPL55, MRPL57, MRPL58, MRPL9, MRPS10, MRPS11, MRPS12, MRPS14, MRPS15, MRPS16, MRPS17, MRPS18A, MRPS18B, MRPS18C, MRPS2, MRPS21, MRPS22, MRPS23, MRPS24, MRPS25, MRPS26, MRPS27, MRPS28, MRPS30, MRPS31, MRPS33, MRPS34, MRPS35, MRPS5, MRPS6, MRPS7, MRPS9, MRRF, MRS2, MSRA, MSRB2, MSRB3, MT-ATP6, MT-ATP8, MT-CO1, MT-CO2, MT-CO3, MT-CYB, MT-ND1, MT-ND2, MT-ND3, MT-ND4, MT-ND4L, MT-ND5, MT-ND6, MTARC1, MTARC2, MTCH1, MTCH2, MTCP1, MTERF1, MTERF2, MTERF3, MTERF4, MTFMT, MTFP1, MTFR1, MTFR1L, MTG1, MTG2, MTHFD1, MTHFD1L, MTHFD2, MTHFD2L, MTHFS, MTIF2, MTIF3, MTO1, MTPAP, MTRES1, MTRF1, MTRF1L, MTRFR, MTX1, MTX2, MUL1, MUTYH, MYG1, NADK2, NAGS, NARS2, NAXD, NAXE, NBR1, NCEH1, NCOA4, NDUFA1, NDUFA10, NDUFA11, NDUFA12, NDUFA13, NDUFA2, NDUFA3, NDUFA5, NDUFA6, NDUFA7, NDUFA8, NDUFA9, NDUFAB1, NDUFAF1, NDUFAF2, NDUFAF3, NDUFAF4, NDUFAF5, NDUFAF6, NDUFAF7, NDUFAF8, NDUFB1, NDUFB10, NDUFB11, NDUFB2, NDUFB3, NDUFB4, NDUFB5, NDUFB6, NDUFB7, NDUFB8, NDUFB9, NDUFC1, NDUFC2, NDUFS1, NDUFS2, NDUFS3, NDUFS4, NDUFS5, NDUFS6, NDUFS7, NDUFS8, NDUFV1, NDUFV2, NDUFV3, NEU4, NFS1, NFU1, NGRN, NIF3L1, NIPSNAP1, NIPSNAP2, NIPSNAP3A, NIPSNAP3B, NIT1, NIT2, NLN, NLRX1, NME3, NME4, NME6, NMNAT3, NNT, NOA1, NRDC, NSUN3, NSUN4, NT5C, NT5DC2, NT5DC3, NT5M, NTHL1, NUBPL, NUCB2, NUDT13, NUDT19, NUDT2, NUDT5, NUDT6, NUDT8, NUDT9, OAT, OBSCN, OCIAD1, OCIAD2, OGDH, OGDHL, OGG1, OMA1, OPA1, OPA3, OSBPL1A, OSGEPL1, OTC, OXA1L, OXCT1, OXLD1, OXNAD1, OXR1, OXSM, P4HB, PABPC5, PACSIN2, PAICS, PAK5, PAM16, PANK2, PARK7, PARL, PARS2, PC, PCBD2, PCCA, PCCB, PCK2, PDE12, PDF, PDHA1, PDHA2, PDHB, PDHX, PDK1, PDK2, PDK3, PDK4, PDP1, PDP2, PDPR, PDSS1, PDSS2, PET100, PET117, PEX11B, PGAM5, PGS1, PHB1, PHB2, PHYH, PI4KA, PICK1, PIF1, PINK1, PISD, PITRM1, PKLR, PLGRKT, PLPBP, PMAIP1, PMPCA, PMPCB, PNPLA8, PNPO, PNPT1, POLDIP2, POLG, POLG2, POLRMT, PPA2, PPIF, PPM1K, PPOX, PPTC7, PPWD1, PRDX2, PRDX3, PRDX4, PRDX5, PRDX6, PRELID1, PRELID2, PRELID3A, PRELID3B, PREPL, PRODH, PRODH2, PRORP, PRSS35, PRXL2A, PSMA6, PSTK, PTCD1, PTCD2, PTCD3, PTGES2, PTGR3, PTPMT1, PTPN4, PTRH1, PTRH2, PTS, PUS1, PUSL1, PXMP2, PXMP4, PYCR1, PYCR2, PYURF, QDPR, QRSL1, QTRT1, RAB11FIP5, RAB24, RAB32, RAB35, RAB5IF, RARS1, RARS2, RBFA, RCC1L, RCN2, RDH11, RDH13, RDH14, RECQL4, REXO2, RFK, RHOT1, RHOT2, RIDA, RMDN1, RMDN3, RMND1, RNASEH1, ROMO1, RPIA, RPL10A, RPL34, RPL35A, RPS14, RPS15A, RPS18, RPUSD3, RPUSD4, RSAD1, RTN4IP1, SAMM50, SARDH, SARS2, SCCPDH, SCO1, SCO2, SCP2, SDHA, SDHAF1, SDHAF2, SDHAF3, SDHAF4, SDHB, SDHC, SDHD, SDR39U1, SDSL, SECISBP2, SELENOO, SEPTIN4, SERAC1, SERHL2, SETD9, SFXN1, SFXN2, SFXN3, SFXN4, SFXN5, SHMT1, SHMT2, SIRT3, SIRT4, SIRT5, SLC16A1, SLC16A11, SLC16A7, SLC22A4, SLC25A1, SLC25A10, SLC25A11, SLC25A12, SLC25A13, SLC25A14, SLC25A15, SLC25A16, SLC25A17, SLC25A18, SLC25A19, SLC25A20, SLC25A21, SLC25A22, SLC25A23, SLC25A24, SLC25A25, SLC25A26, SLC25A27, SLC25A28, SLC25A29, SLC25A3, SLC25A30, SLC25A31, SLC25A32, SLC25A33, SLC25A34, SLC25A35, SLC25A36, SLC25A37, SLC25A38, SLC25A39, SLC25A4, SLC25A40, SLC25A41, SLC25A42, SLC25A43, SLC25A44, SLC25A45, SLC25A46, SLC25A47, SLC25A48, SLC25A5, SLC25A51, SLC25A53, SLC25A6, SLC30A6, SLC30A9, SLC37A4, SLIRP, SMDT1, SNAP29, SND1, SOD1, SOD2, SPATA19, SPATA20, SPG7, SPR, SPRYD4, SPTLC2, SQOR, SSBP1, STAR, STARD7, STOM, STOML1, STOML2, STX17, SUCLA2, SUCLG1, SUCLG2, SUGCT, SUOX, SUPV3L1, SURF1, SYNJ2BP, TACO1, TAMM41, TARS1, TARS2, TCAIM, TCHP, TCIRG1, TDRKH, TEFM, TFAM, TFB1M, TFB2M, THEM4, THG1L, THNSL1, TIMCC, TIMM10, TIMM10B, TIMM13, TIMM17A, TIMM17B, TIMM21, TIMM22, TIMM23, TIMM29, TIMM44, TIMM50, TIMM8A, TIMM8B, TIMM9, TIMMDC1, TK2, TKT, TMBIM4, TMEM11, TMEM126A, TMEM126B, TMEM143, TMEM14C, TMEM177, TMEM186, TMEM205, TMEM65, TMEM70, TMLHE, TOMM20, TOMM22, TOMM34, TOMM40, TOMM40L, TOMM5, TOMM6, TOMM7, TOMM70, TOP1MT, TOP3A, TPI1, TRAP1, TRIAP1, TRIT1, TRMT1, TRMT10C, TRMT11, TRMT2B, TRMT61B, TRMU, TRNT1, TRUB2, TSFM, TSPO, TST, TSTD1, TSTD3P, TTC19, TUBB3, TUFM, TXN2, TXNDC12, TXNRD1, TXNRD2, TYSND1, UCP1, UCP2, UCP3, UNG, UQCC1, UQCC2, UQCC4, UQCR10, UQCR11, UQCRB, UQCRC1, UQCRC2, UQCRFS1, UQCRH, UQCRQ, VARS2, VDAC1, VDAC2, VDAC3, VWA8, WARS2, WDR81, XPNPEP3, YARS2, YBEY, YME1L1
Column: 439_2016_1736_MOESM4_ESM.xlsx-Sheet1-Mitocarta_2
Caption: Supplementary material 4 (XLSX 157 kb)

Paper: PMC5214989 (part 1 of 2)
